Paper: PMC12554561
Gene lists read by software from the paper's tables and supplementary files (Rummagene). Names were converted to human gene symbols, whatever the organism studied; row order is not kept.

Column: Supplementaryfile2.docx-8-Name
Genes (10): C3, CD19, CD22, CD79A, CD79B, CR2, F2, F8, F9, FN1
